Source: Rummagene, which extracts columns of genes from supplementary tables. Genes are given as human symbols even where the study used another organism, and not in the table's order.

Genes (5): TRHR IRS4 TBL1X TSHB IGSF1
Column: fendo-14-1100007.nxml--GENETIC_CONGENITAL_HYPOTHYROIDISM
Caption: and the more recently identified IGSF1, TBL1X and IRS4 with an X-linked pathway transmission (**Table 2**)  Genetic etiologies in Isolated Central HypothyroidismGeneTRHRTSHBIGSF1TBL1XIRS4

Paper: PMC10032221
